Paper: PMC6594015
Gene lists read by software from the paper's tables and supplementary files (Rummagene). Names were converted to human gene symbols, whatever the organism studied; row order is not kept.

Column: cmar-11-5557.nxml--GENE
Caption: and q-values<0.05 were identified (Figure 4B). The descriptions of these genes are shown in **Table S2**  The description of parts of DEGsLEFTY1MED12LRELNPRSS53ADAMTSL3GPC2HSD17B1PIK3R2SEPT3WTIPGPR15MROH8BAHCC1FOXP2AIM1LCST2ANKS1BMUC5BTBC1D26IRF6PRKG2TMEM238NR3C2CHRM3IFI27HMCN1
Genes (6): NR3C2 FOXP2 CST2 GAPDH PIK3R2 IRF6

Column: cmar-11-5557.nxml--GeneID
Genes (25): CST2 HMCN1 GPR15 PRKG2 ANKS1B PRSS53 WTIP GPC2 BAHCC1 TMEM238 NR3C2 FOXP2 CRYBG2 CHRM3 MUC5B IRF6 SEPTIN3 PIK3R2 RELN LEFTY1 ADAMTSL3 MROH8 MED12L HSD17B1 IFI27

Column: cmar-11-5557.nxml--GeneName
Genes (26): LEFTY1 MUC5B PRSS53 PIK3R2 RELN MROH8 IFI27 HMCN1 CHRM3 ADAMTSL3 FOXP2 CRYBG2 CST2 GPR15 IRF6 HSD17B1 WTIP SEPTIN3 NR3C2 PRKG2 BAHCC1 GPC2 MED12L TMEM238 ANKS1B TBC1D26
